Paper: PMC8749470
Gene lists read by software from the paper's tables and supplementary files (Rummagene). Names were converted to human gene symbols, whatever the organism studied; row order is not kept.

Column: EMMM-14-e14511-s004.xlsx-Dataset_EV3-Unnamed_6
Caption: to distinct gene expression patterns in these two cell types (Appendix Fig S8; Datasets **[Link]**)  Dataset EV3  Click here for additional data file
Genes (80): AHR, APBA1, ARRDC3, BAMBI, BCL3, BCL6, CD14, CEBPD, CELF4, CH25H, CHRM4, CHST2, CSRNP1, DAB2IP, DDX21, DSE, EFNA1, EHD3, ELF2, ENTPD7, ETS2, FAM241A, FAM3C, FAS, FOSL2, GADD45G, GPC1, GRPEL2, HIF1A, HIVEP2, ID1, IL4R, IRF2BPL, ITGAV, JUNB, LPCAT2, LRRC32, LTBR, MAP1LC3B, MARCHF3, MIDN, MTUS1, MYC, NDRG1, NEDD4L, NLRC5, NTS, OSMR, PCDH18, PCGF6, PDGFC, RAB11FIP1, RGS3, SBNO2, SELP, SH3PXD2B, SLC29A1, SNAPC1, SNX18, SOCS3, SOD2, STAT1, STAT3, STC1, SWAP70, SYBU, SYNPO, TARS1, TBXAS1, TEAD4, THBS2, TMEM204, TNFRSF1A, TNFSF18, TP53BP2, TRIM25, VEGFC, VLDLR, ZCCHC14, ZNF281

Column: EMMM-14-e14511-s001.xlsx-DEGdown-List_of_gene_hits
Caption: to distinct gene expression patterns in these two cell types (Appendix Fig S8; Datasets **[Link]**)  Dataset EV2  Click here for additional data file
Genes (13): CXCR4, FDFT1, HMGCR, HMGCS1, ID3, IL7R, INSIG1, MEOX2, PCDH12, PHLDB2, PLK2, RGCC, SERPINE1
